Gene lists read by software from the paper's tables and supplementary files (Rummagene). Names were converted to human gene symbols, whatever the organism studied; row order is not kept.

Genes (1892): AAMP, AAR2, AARD, AARS1, ABCB6, ABCC5, ABCC8, ABCD4, ABCF3, ABHD11, ABHD14A, ABHD14B, ABHD17C, ABTB1, ACAD9, ACADM, ACER2, ACOT1, ACOT2, ACOT4, ACOT6, ACOT7, ACP2, ACR, ACSBG1, ACSF3, ACSL3, ACSL6, ACSS2, ACTA2, ACTBL2, ACTG1, ACTL10, ACY1, ACYP1, ACYP2, ADAMTS12, ADAMTS19, ADAMTS7, ADAMTSL1, ADCY8, ADCY9, ADH1A, ADH1B, ADH4, ADH5, ADH6, ADHFE1, ADIPOR2, ADIRF, ADM, ADM2, ADO, ADPGK, AFF4, AGBL2, AGXT2, AHCY, AHNAK, AKAP1, AKAP10, AKAP5, AKIP1, ALAS1, ALDH1L1, ALDH3A1, ALDH3A2, ALDH6A1, ALG1, ALG12, ALG3, ALKBH5, ALS2, ALX1, ALYREF, AMACR, AMBRA1, AMPD3, AMT, ANAPC11, ANGEL1, ANK3, ANKFN1, ANKRD11, ANKRD22, ANKRD34C, ANKRD45, ANKRD55, ANKS3, ANKZF1, AOX1, AP1G1, AP1S3, AP2M1, APEH, APOH, APRT, ARAP2, AREL1, ARFGAP2, ARHGAP1, ARHGAP11A, ARHGAP15, ARHGDIA, ARID3B, ARID5B, ARIH1, ARIH2, ARL15, ARL16, ARL8A, ARMC1, ARNT2, ARPC2, ARSA, ASAH1, ASAP1, ASB1, ASB4, ASCL5, ASIC4, ASIP, ASPSCR1, ASRGL1, ATAD1, ATG13, ATG7, ATG9A, ATL2, ATP10D, ATP11B, ATP2B1, ATP2B2, ATP6V1A, ATP6V1B2, ATPAF2, ATRIP, ATXN1L, ATXN7L1, AVEN, AXIN2, B3GAT3, B3GNT5, B4GALNT3, B9D1, BAIAP2, BANK1, BANP, BAP1, BATF, BAZ1B, BBOF1, BBS4, BCL2A1, BCL7B, BCS1L, BDH2, BEST1, BET1, BHLHE22, BICDL2, BIRC6, BMPR1A, BMPR2, BNC2, BOC, BPIFA1, BPIFA2, BPIFB1, BPIFB2, BPIFB4, BRIX1, BRK1, BSCL2, BSN, BUD23, BZW1, C11orf16, C11orf58, C12orf56, C16orf89, C16orf96, C17orf67, C1QTNF1, C1QTNF3, C1QTNF4, C1orf105, C20orf203, C2orf69, C3orf18, C3orf22, C3orf62, C4orf17, CA6, CABCOCO1, CACNA1C, CACNA1S, CACNA2D2, CACNA2D4, CACNG1, CACNG4, CACNG5, CALB2, CALCA, CALCB, CAMK2N2, CAMKV, CAMP, CAMSAP2, CAMTA1, CAND1, CAND2, CANT1, CAPN13, CAPN14, CARD14, CARF, CASD1, CASP10, CASP8, CASTOR2, CATIP, CATSPERT, CBFA2T2, CBFA2T3, CBX2, CBX3, CBX4, CBX8, CCDC12, CCDC137, CCDC146, CCDC171, CCDC191, CCDC33, CCDC39, CCDC40, CCDC57, CCDC71, CCDC71L, CCDC77, CCDC85A, CCDC86, CCDC88A, CCL24, CCL26, CCM2L, CCNI2, CCNL1, CCNO, CD276, CD5, CD6, CD7, CD93, CDC20B, CDC25A, CDC42EP3, CDC42SE2, CDH1, CDH15, CDH3, CDHR3, CDHR4, CDIP1, CDK1, CDK10, CDK15, CDK20, CDK5R2, CDK5RAP1, CDT1, CEBPZ, CELF1, CELSR3, CEMIP, CENPE, CENPL, CEP112, CEP120, CEP250, CEP290, CEP41, CEP95, CFAP100, CFAP161, CFAP36, CFAP44, CFAP61, CFAP65, CFAP92, CFLAR, CH25H, CHAC2, CHCHD3, CHCHD6, CHD6, CHKB, CHMP1A, CHMP4B, CHMP6, CHN2, CHPF, CHRD, CHRM1, CHRM4, CHRM5, CHRNA3, CHRNA5, CHRNA7, CHRNB4, CHST13, CHSY3, CHTF8, CHURC1, CIB2, CIMAP1B, CIMAP1C, CIMIP6, CISD2, CISH, CKAP5, CKS2, CLCN2, CLDN3, CLDN4, CLDN9, CLEC18A, CLEC18C, CLHC1, CLIP2, CLK3, CLSTN1, CMTR2, CNBD2, CNGA1, CNOT7, CNOT9, CNPPD1, CNTF, CNTLN, COG4, COG8, COIL, COL1A2, COL6A3, COL7A1, COLEC10, COMMD4, COMMD7, COMMD8, COPG1, COPG2, COPS8, COQ6, CORIN, CORO7, COX11, COX5A, CPA1, CPA4, CPA5, CPLX3, CPNE1, CPNE7, CPSF7, CPT1B, CPVL, CRABP1, CREB3L1, CREB5, CRELD2, CRH, CRIM1, CRNKL1, CRYZ, CSF2, CSGALNACT1, CSK, CSKMT, CSNK1D, CSNK1G3, CSNK2A3, CSPG4, CSPG5, CSRP1, CSTL1, CSTPP1, CTDSP1, CTNNBIP1, CTR9, CTRL, CTSH, CTSL, CTU2, CUEDC1, CUL3, CWH43, CXCR1, CXCR2, CXXC4, CYB561A3, CYB561D2, CYB5B, CYBA, CYBC1, CYCS, CYP11A1, CYP1A1, CYP1A2, CYP1B1, CYP27A1, CYP2R1, CYP7B1, CYRIB, CYTH1, DAG1, DAGLA, DALRD3, DAPK1, DAPP1, DARS2, DBNDD1, DCAF16, DCAF4, DCUN1D1, DCUN1D4, DCXR, DDB1, DDB2, DDIT4L, DDX19A, DDX19B, DDX28, DDX4, DDX5, DDX59, DEF8, DENND2B, DENND4C, DENND5A, DENND6B, DES, DGKE, DHRS7B, DHX29, DHX30, DHX57, DIRAS2, DLGAP4, DLST, DLX5, DLX6, DMRT1, DMRT2, DMRT3, DNAAF8, DNAH1, DNAH17, DNAJA3, DNAJA4, DNAJB14, DNAJB2, DNAJB8, DNAJC11, DNAJC19, DNAJC21, DNAJC30, DNAJC5B, DNAL1, DNASE1, DNM3, DNMT3B, DNPEP, DOCK10, DOCK3, DOCK8, DPEP1, DPEP2, DPEP3, DPF3, DPY30, DRC3, DRC4, DRD3, DRG2, DSN1, DTHD1, DTX2, DTX4, DUS1L, DUS2, DUSP6, DUSP7, DVL3, DYNC1I1, DYNLL2, DYNLRB1, DYRK2, E2F1, ECE2, EDC3, EDEM2, EDNRB, EEF1G, EEF2KMT, EEFSEC, EFCAB10, EFCAB12, EFCAB8, EFCC1, EFEMP1, EHD3, EIF2AK2, EIF2B2, EIF2B5, EIF2S2, EIF3H, EIF4A3, EIF4G1, EIF4G2, EIF4H, EIF6, ELF3, ELP6, EMC3, EMC4, EMC7, EMCN, EMILIN3, EML3, EML6, ENDOV, ENGASE, ENO1, ENPP7, ENTPD5, EPB41L1, EPHA4, EPHB3, EPN2, EPRS1, EPX, ERC1, ERFE, ERG28, ERGIC3, ERICH3, ERLEC1, ERN1, ERRFI1, ERVMER34-1, ESM1, ESPN, ESPNL, ESR2, ESRP2, ESRRB, ETFA, EVPLL, EXOC4, EXOSC6, EXT1, F2, FAAP100, FADS1, FADS2, FADS3, FAH, FAM111A, FAM111B, FAM117B, FAM124B, FAM131A, FAM161B, FAM180B, FAM184B, FAM219B, FAM25A, FANCA, FANCD2, FANCD2OS, FARSB, FAS, FASLG, FASN, FBLN2, FBXL14, FBXO22, FBXW10, FBXW12, FCF1, FEN1, FEV, FEZ2, FGL1, FGL2, FIP1L1, FIRRM, FKBP6, FLACC1, FLII, FLVCR2, FMN1, FMO1, FMO2, FMO3, FMO4, FN3K, FN3KRP, FNBP4, FNIP1, FNTB, FOLH1, FOS, FOXA2, FOXD4, FOXK2, FOXO3B, FPGT, FPGT-TNNI3K, FRYL, FSCN2, FST, FSTL4, FTCDNL1, FTH1, FTMT, FUT8, FXR1, FZD7, FZD9, GAA, GABRB1, GADD45G, GALM, GALNS, GALNT14, GALNT18, GALNT4, GANAB, GAP43, GAS1, GCGR, GDF5, GDF9, GEMIN6, GGT7, GHRL, GID4, GLB1L, GLIS2, GLT8D1, GLUD1, GLYAT, GLYATL1, GLYATL1B, GLYATL2, GLYCTK, GLYR1, GMPPB, GMPS, GNA13, GNAI2, GNAT1, GNG11, GNG3, GNL3, GNS, GOLGA6B, GOLGA6C, GOLGA8A, GOLGA8B, GOLGA8K, GOLGA8N, GOLGA8O, GORAB, GP9, GPATCH11, GPATCH2L, GPBAR1, GPBP1, GPR153, GPR157, GPR25, GPR37L1, GPR62, GPR75, GPR75-ASB3, GPS1, GPX1, GPX2, GPX8, GRAMD1C, GRAP, GREM1, GREP1, GRIP1, GRM2, GSAP, GSDMC, GSS, GTF2H1, GTF2I, GTF2IRD1, GTF2IRD2, GTF2IRD2B, GZF1, H1-10, H2AZ1, H6PD, HARBI1, HAS3, HAUS6, HCFC1R1, HCN4, HDAC10, HDAC11, HDAC4, HEATR4, HEATR5B, HELB, HELZ, HEMK1, HES2, HES6, HEXA, HEXD, HGS, HIBADH, HINT1, HIP1, HLF, HMCES, HMG20A, HMGA2, HMOX2, HNRNPA2B1, HNRNPLL, HOXA1, HOXA11, HOXA13, HOXA2, HOXA3, HOXA4, HOXA5, HOXA6, HOXA7, HOXA9, HPS5, HRH1, HSPA2, HSPA4, HSPB1, HSPB3, HYAL1, HYAL2, HYAL3, HYCC2, HYDIN, HYKK, IARS2, ICA1L, ICMT, IDH3A, IFIT1, IFIT1B, IFIT2, IFIT3, IFIT5, IFRD2, IFT122, IFT38, IFT43, IFT54, IGFBP2, IGFBP5, IGFN1, IHH, IHO1, IL13, IL16, IL17REL, IL31RA, IL32, IL34, IL4, IL5, IL6ST, ILKAP, IMP3, IMPDH2, INAVA, INCENP, INHA, INKA1, INSC, INSM1, INSYN1, INTS10, INTS5, IP6K1, IP6K2, IPO7, IPO9, IQCF1, IQCF2, IQCF3, IQCF6, IQSEC1, IQSEC3, IRAG1, IRAK2, IRAK3, IREB2, IRF1, ISCA2, ISL2, ISLR, ISLR2, IST1, ISY1, ITCH, ITGA1, ITGA2, JAZF1, JDP2, JMJD1C, KANK1, KATNBL1, KBTBD12, KCNAB1, KCNC1, KCNE4, KCNH5, KCNJ11, KCNJ12, KCTD18, KDM5A, KIF14, KIF1B, KIF20B, KIF21B, KIF3A, KIF9, KIFAP3, KITLG, KIZ, KLF13, KLF14, KLF15, KLHDC10, KLHDC7B, KLHDC8B, KLHL18, KLHL20, KLHL21, KLHL24, KLHL30, KLHL6, KLLN, KMT2E, KYNU, LAD1, LAMB2, LAMP3, LAMTOR3, LAP3, LAT2, LCAT, LCLAT1, LCORL, LDB2, LDB3, LDHA, LDHAL6A, LDHC, LEAP2, LEKR1, LEMD3, LGALS3BP, LGALS9B, LGALS9C, LGR6, LHFPL3, LHX8, LIMK1, LIN52, LINGO1, LIPA, LIPF, LIPJ, LIPK, LIPM, LIPN, LLGL1, LLPH, LMAN1L, LMF2, LMO1, LMOD1, LMTK1, LNX1, LOX, LOXL1, LPCAT4, LPIN3, LPL, LPXN, LRP4, LRRC10B, LRRC37A3, LRRC45, LRRC53, LRRC66, LRRC74A, LRRFIP1, LRRIQ1, LRRIQ3, LRRN4CL, LRTM2, LSAMP, LSMEM2, LTBP1, LTBP2, LYPLAL1, LYRM7, LYVE1, LZIC, LZTS1, MADD, MAFB, MAFG, MAGEF1, MAL2, MAN2C1, MANBA, MANBAL, MANF, MAP1LC3A, MAP2K3, MAP3K1, MAP4, MAP6D1, MAPK11, MAPK12, MAPK7, MAPK8IP2, MAPKAPK3, MAPRE1, MARVELD3, MAX, MBD4, MC1R, MCCC1, MCF2L2, MCIDAS, MCM2, MCRIP1, MDH2, MDK, MED28, MED30, MEFV, MEMO1, MESD, MEST, METAP1, METTL13, METTL18, METTL27, MFAP4, MGAT4C, MGLL, MGRN1, MICU3, MIDEAS, MIEF2, MIER3, MILR1, MINAR1, MINPP1, MIOX, MISO1, MKLN1, MKRN2, MKRN2OS, MKS1, MLC1, MLF1, MLH3, MLPH, MLXIPL, MMD, MMP24, MMP25, MMRN2, MOCS2, MOGAT1, MON1A, MORF4L1, MORN2, MOV10L1, MPEG1, MPI, MPO, MPP4, MRGPRX3, MROH8, MRPL12, MRPL16, MRPL44, MRPS23, MS4A1, MS4A12, MS4A14, MS4A15, MS4A18, MS4A2, MS4A3, MS4A4A, MS4A4E, MS4A5, MS4A6A, MS4A6E, MS4A7, MS4A8, MSH4, MSI2, MSRB3, MST1, MST1R, MTA2, MTCH2, MTCL2, MTFR1, MTHFD1, MTHFS, MTIF2, MTMR7, MTREX, MTSS2, MTTP, MTUS1, MVD, MYADML2, MYBPC3, MYCBP2, MYH7B, MYL9, MYO15A, MYOC, MYOD1, MYRF, NAA20, NAA50, NAA60, NAGPA, NAMPT, NAPB, NARF, NAT1, NAT2, NATD1, NAV1, NBEAL2, NCAPG, NCAPH2, NCF1, NCKIPSD, NCOA6, NCR3LG1, NDFIP2, NDRG3, NDUFA10, NDUFAF3, NDUFAF7, NDUFAF8, NDUFB3, NDUFS3, NDUFS4, NECAB3, NEIL1, NEK4, NEK9, NEO1, NFAT5, NFATC3, NFE2L3, NFKB1, NFS1, NFXL1, NHEJ1, NICN1, NIF3L1, NINJ2, NIP7, NIPAL1, NISCH, NKX2-2, NKX2-4, NLRC4, NME6, NMNAT1, NMRAL1, NOB1, NOG, NOL11, NOL4L, NOL9, NOP10, NOP58, NOTUM, NPC2, NPLOC4, NPR3, NPRL2, NPTN, NPTX1, NQO1, NR1H3, NR5A2, NRBF2, NRG4, NRIP3, NRN1L, NSUN5, NT5DC2, NTMT2, NTS, NUCB2, NUDT16L1, NUMB, NUP160, NUP210, NUTF2, NUTM1, NUTM2A, NUTM2D, NWD2, NXF1, NXNL2, NXT1, OBI1, OBSL1, OCIAD1, OCIAD2, OGFOD3, OPN4, OR2C1, OR4C3, OR5B21, ORC2, ORC5, OSBPL11, OSBPL3, OTOG, OTUD7A, OXLD1, P4HA2, P4HB, P4HTM, PABPN1L, PACSIN3, PAM16, PANK1, PANX2, PAPLN, PAPSS2, PARK7, PARL, PARP3, PATL1, PAX1, PBRM1, PCBP4, PCDH9, PCM1, PCTP, PDE3B, PDE6G, PDE7A, PDF, PDGFRL, PDK4, PDLIM4, PDPR, PEAK1, PEG10, PELO, PER2, PER3, PFKFB4, PGA3, PGA5, PGBD4, PGCKA1, PGF, PGM2, PGS1, PHF13, PHF20, PHF21A, PHF7, PHLDA3, PHLPP2, PIEZO1, PIGC, PIGK, PIGU, PIK3C2A, PIK3CD, PIK3CG, PIM3, PITPNC1, PKMYT1, PKP1, PLA2G15, PLAGL2, PLCD4, PLCG1, PLCH1, PLEKHA7, PLEKHG3, PLEKHG5, PLIN2, PLPP1, PLXNA1, PLXNA4, PLXNB1, PLXNB2, PML, PNKD, PNMA1, PNPT1, POC1A, POC1B, PODXL, PODXL2, POFUT1, POLG2, POLR2G, POLR2H, POM121, POM121C, POMZP3, PON1, PON2, PON3, POR, POU4F1, PPA2, PPARG, PPCDC, PPIC, PPIL3, PPL, PPM1M, PPP1R12B, PPP1R27, PPP1R36, PPP1R9A, PPP2R5E, PPP3CA, PPP4R3B, PPP6R2, PRDM6, PRDX6, PRKAR2A, PRKCA, PRKD3, PRLR, PRMT2IP, PRMT7, PROCR, PROX2, PRPF19, PRPSAP2, PRR16, PRR23E, PRRC2C, PRRX1, PRSS50, PSD3, PSEN1, PSMA4, PSMB10, PSMC3, PSMD12, PSMD2, PSME4, PSTPIP1, PTEN, PTGDR2, PTGR2, PTH1R, PTPMT1, PTPN12, PTPN23, PTPN7, PTPN9, PTPRJ, PTPRN, PTX3, PUS7, PXMP4, PYCR1, QDPR, QPCT, QRICH1, QTGAL, QTMAN, QTRT2, RAB15, RAB17, RAB3GAP2, RAB3IL1, RAB40B, RAB43, RAB5IF, RAB7A, RABGGTB, RABL2B, RAC3, RAD1, RAD21, RAD50, RAD52, RAD54L2, RAF1, RAI14, RALGAPA2, RALY, RAMP1, RAPGEF6, RAPSN, RASGRF1, RASGRP3, RASL11B, RASSF1, RASSF3, RASSF9, RBFOX3, RBL1, RBM12, RBM15B, RBM25, RBM26, RBM39, RBM44, RBM5, RBM6, RBP7, RC3H1, RCC1L, RCN2, REC114, REEP3, RELL1, RELN, RERE, RESP18, RETREG2, RFC2, RFNG, RGS6, RGS9, RHBDD2, RHOA, RHOBTB1, RHOJ, RIC3, RIN2, RINT1, RLIG1, RMDN2, RNF112, RNF123, RNF141, RNF166, RNF207, RNF213, RNLS, RNPEP, ROGDI, ROM1, ROMO1, ROPN1B, RPL13, RPL27A, RPL29, RPL32, RPN1, RPN2, RPP25, RPS13, RPS27A, RPS6, RPS6KL1, RPTOR, RRAGA, RRP15, RRS1, RSBN1L, RSRC1, RTKN2, RTN4, RUFY4, RUVBL1, RXFP3, RYR3, S1PR3, SAA1, SAA4, SAAL1, SACK1C, SACK1G, SAMD12, SAMHD1, SAXO1, SAXO4, SBF1, SBF2, SCAMP2, SCAMP5, SCAND1, SCAP, SCAPER, SCFD2, SCG2, SCG5, SCGB1A1, SCGB1D2, SCGB2A1, SCGB2A2, SCLY, SCO2, SCPEP1, SCUBE2, SCYL3, SDHAF2, SDHAF3, SEC13, SEC14L5, SEC61A1, SECISBP2, SECTM1, SELE, SELENOO, SELL, SEMA3F, SEMA3G, SEMA4D, SEMA7A, SERGEF, SERPINC1, SERPINE2, SETD2, SETD9, SF3B3, SGCB, SGCE, SGO2, SGPP1, SGPP2, SGSH, SH2D4A, SH2D7, SH3GL2, SHANK3, SHC3, SHISA4, SHISA5, SHLD2, SHMT1, SHOX2, SHROOM1, SIDT1, SIN3A, SIPA1L1, SIRT7, SKAP2, SKIC8, SLA2, SLAIN1, SLAIN2, SLC10A4, SLC11A1, SLC12A6, SLC15A3, SLC16A12, SLC16A3, SLC18A1, SLC22A10, SLC22A25, SLC22A31, SLC22A4, SLC22A5, SLC22A8, SLC22A9, SLC23A3, SLC25A10, SLC25A13, SLC25A20, SLC25A33, SLC26A11, SLC26A6, SLC2A5, SLC2A7, SLC30A10, SLC30A6, SLC30A8, SLC33A1, SLC38A10, SLC38A9, SLC39A13, SLC39A8, SLC41A3, SLC44A5, SLC45A1, SLC45A2, SLC47A1, SLC47A2, SLC4A3, SLC5A10, SLC6A1, SLC6A11, SLC6A12, SLC6A13, SLC6A15, SLC7A2, SLC7A6, SLC9B1, SLC9B2, SLC9C2, SLX4, SMARCA2, SMARCC1, SMCR8, SMIM22, SMPD3, SMURF2, SNAI3, SNCAIP, SNCG, SNTA1, SNTB2, SNUPN, SNX10, SNX18, SNX2, SNX24, SNX33, SOCS3, SOWAHA, SOX2, SOX6, SPAG4, SPAST, SPATA17, SPATA18, SPATA2L, SPATA31C1, SPATA33, SPATS2L, SPCS1, SPDYE9, SPECC1, SPEF2, SPEG, SPG7, SPI1, SPICE1, SPIN1, SPINK8, SPIRE2, SPMIP4, SPRY2, SPSB1, SPTB, SPTBN1, SRFBP1, SRL, SRPK2, SRRM3, SRSF7, SSC4D, SSR3, SSTR4, ST3GAL2, ST6GALNAC3, ST6GALNAC5, STAB1, STAMBPL1, STARD5, STK11IP, STK16, STK33, STK36, STOML1, STRA6, STRADB, STRN, STX1A, STX3, STX5, STXBP4, STYXL1, SUCO, SULT6B1, SUMO1, SWAP70, SYCE3, SYNDIG1L, SYNE2, SYPL1, SYT2, SYT7, TACR3, TAF6L, TAFA5, TAMM41, TANGO6, TARS1, TAS1R1, TAT, TATDN2, TAX1BP1, TBC1D1, TBC1D16, TBC1D21, TBC1D2B, TBC1D30, TBCD, TBK1, TBL2, TCF25, TCN1, TCTA, TEC, TEPSIN, TERF2, TET2, TEX2, TEX264, TFAP4, TFPI2, TGFB2, TGFB3, TGIF2, THAP11, THAP3, THBD, THPO, TIGD7, TIGIT, TIMM17A, TIMP2, TIMP4, TIPARP, TKFC, TLDC2, TLNRD1, TLR9, TM9SF4, TMA7, TMBIM1, TMBIM4, TMC3, TMED10, TMED3, TMED6, TMEM100, TMEM109, TMEM11, TMEM115, TMEM132A, TMEM138, TMEM179B, TMEM198, TMEM201, TMEM209, TMEM216, TMEM223, TMEM237, TMEM258, TMEM26, TMEM266, TMEM40, TMEM41B, TMEM60, TMEM89, TMEM9, TMEM9B, TMTC3, TNFRSF11B, TNFRSF12A, TNFRSF25, TNFRSF9, TNFSF18, TNFSF4, TNNC1, TNNI1, TNNI3K, TNNT2, TNP1, TNS1, TOM1L1, TOM1L2, TOP1, TOP3A, TP53INP2, TPH1, TPRA1, TRABD, TRAIP, TRAK2, TRAP1, TRAPPC2L, TREX1, TRIM25, TRIM50, TRIM55, TRIM66, TRIM73, TRIM74, TRMT10A, TRPC4AP, TRPM1, TRPS1, TSEN2, TSG101, TSLIG3A, TSNAXIP1, TSPAN19, TSPAN3, TSPYL6, TTC23L, TTC27, TTC9C, TTLL4, TTLL5, TTLL8, TUB, TUBA4A, TUBA4B, TUBB3, TUBGCP6, TUSC2, TUT1, TVP23B, TWF2, TWIST2, TXK, TXNRD3, TYMP, TYW3, TYW5, UBA7, UBALD1, UBE2D3, UBE2F, UBE2H, UBE2Q2, UBE2T, UBE4B, UBL7, UBN1, UBXN1, UCN2, UEVLD, UGT3A2, ULK2, ULK3, UPK3B, UQCC1, UQCC3, UQCC5, UQCRC1, UQCRQ, UROC1, USF3, USH1C, USP19, USP22, USP36, USP37, USP4, USP46, USP47, UTP23, UTP4, UTS2, UTS2R, VAC14, VAMP3, VAMP4, VASH1, VASN, VEPH1, VEZF1, VGLL4, VHL, VIL1, VIT, VPS37A, VPS37C, VPS37D, VPS4A, VPS50, VPS8, VPS9D1, VSX2, VWA5B2, VWCE, VXN, WAPL, WDFY1, WDR12, WDR45B, WDR6, WDR74, WDR82, WDR89, WEE1, WIF1, WNK1, WNT10A, WNT5B, WNT6, WNT7A, WWP2, XDH, XPOT, XRN2, YEATS2, YIPF4, YLPM1, YWHAG, ZAR1, ZBED4, ZBED5, ZBTB1, ZBTB20, ZBTB25, ZBTB3, ZBTB48, ZC2HC1C, ZC3H18, ZC3HC1, ZDHHC2, ZDHHC23, ZEB2, ZFAND2B, ZFAND6, ZFP90, ZFP91, ZFPM1, ZFYVE1, ZHX3, ZMYND10, ZNF142, ZNF143, ZNF174, ZNF19, ZNF200, ZNF205, ZNF213, ZNF23, ZNF263, ZNF276, ZNF281, ZNF341, ZNF365, ZNF408, ZNF410, ZNF469, ZNF474, ZNF500, ZNF589, ZNF597, ZNF750, ZNF75A, ZNF778, ZNF80, ZNF821, ZNG1A, ZP1, ZP3, ZSCAN10, ZSCAN32, ZXDC
Column: mmc2.xlsx-S5-mol_name
Caption: Supplementary Data

Paper: PMC7685007 (part 2 of 2)
